Paper: PMC4507007
Source: Rummagene, which extracts columns of genes from supplementary tables. Genes are given as human symbols even where the study used another organism, and not in the table's order.

Column: ncomms8286-s1.pdf-1-Unnamed_0
Caption: Supplementary Figures and TablesSupplementary Figures 1-11, Supplementary Tables 1-3
Genes (10): DOCK3, DOCK5, ARHGEF28, ARHGEF18, DOCK9, DOCK1, ARHGEF26, FARP2, DOCK7, SOS2

Column: ncomms8286-s1.pdf-3-Unnamed_1
Caption: Supplementary Figures and TablesSupplementary Figures 1-11, Supplementary Tables 1-3
Genes (41): WIZ, NUFIP2, HNRNPH2, SNRPB, NSRP1, MAP1B, BOLA2, DOCK4, OBI1, CLCC1, CIRBP, MTPN, MYCBP, PFKFB3, IVNS1ABP, SRRM2, SNRNP70, ZYX, ANKFY1, CDK1, MGA, DOCK11, H2BC18, CAMSAP3, PFDN2, CLK4, CHERP, WTAP, TNRC6B, DOCK9, PIP5K1C, SLAIN2, RNF169, ACACA, E2F7, RIF1, AAMDC, ZNF326, RBMXL1, ZRANB2, ELMO2
